Paper: PMC12413465
Source: Rummagene, which extracts columns of genes from supplementary tables. Genes are given as human symbols even where the study used another organism, and not in the table's order.

Column: 44298_2025_148_MOESM1_ESM.pdf-0-Fragment
Genes (5): F2 F7 ATP5PF F5 F3
